Source: Rummagene, which extracts columns of genes from supplementary tables. Genes are given as human symbols even where the study used another organism, and not in the table's order.

Genes (252): HSPE1-MOB4, BNIPL, CRPPA, TMEM64, TINF2, TGM5, NFKBIL1, SORD, CD109, KRT7, ANKRD37, SMPD1, ATP1B2, FHIP1A, PINX1, FJX1, SAMD15, ATP9A, SYT6, TMOD4, SHANK1, TAS1R3, ATP8A1, MAP3K7CL, IER3, SH2D2A, ENC1, H2BW2, SAP25, ADGRG3, IL10RA, GAL3ST4, TNFRSF9, P2RY11, STAC, GADD45G, EOGT, GPRC5B, PPT2, EVL, GEM, PLCH2, COL16A1, TSHZ3, NTRK1, ITM2C, EGR3, IL36G, WHRN, CDC20B, CFP, FASLG, MARCKS, TMEM178B, HMOX1, ID3, CCR8, ISM1, P2RX5, RPP21, TINCR, SCG2, SYNGR3, KIAA1217, ZNF280B, CX3CL1, TLE3, ENTPD2, RYR2, KRT3, JAG2, RNF223, DHRS2, CSF1, DIP2C, HHIP, CD1E, B3GALT5, DLX3, CXCL2, STAT4, RPS9, CXCL8, XIRP1, IL2RA, CRTAM, AVPI1, SOX8, RHOBTB1, CTSK, GPR35, ST3GAL6, SNTB1, TMPRSS3, PIK3C3, IGFBP4, CERKL, IL6R, GCNT4, CXCR4, PIP5KL1, SRGAP3, ARC, CD1C, APOD, SFTPB, NEO1, PTX3, DOK7, LASP1NB, GPR183, DUSP10, DDIT4, PATL2, CHDH, FCRL3, KIF13A, GHDC, EFNA5, RAET1L, CYSTM1, LFNG, KLHL31, TMEM158, TNFRSF1B, TSPOAP1, CLDN15, LRRC55, BHLHE41, MMP9, PDE4B, AR, ACSL1, C3AR1, C1QTNF12, B3GNT9, PARN, RHOV, CRMP1, LENG8, LHX2, GZMB, RASAL1, ENTHD1, IRAK2, OSBPL6, SH3RF3, DENND4A, KYAT1, PTGER3, PROKR1, NR4A1, C3, ICOS, HEG1, NDE1, ZBTB9, EFEMP2, COL6A1, SLC6A12, TMEM120A, CFH, VCL, TMEM88, RGS18, ATP4A, RUBCNL, DGKA, PEAR1, KRT2, ALPK2, ACCS, MYEOV, MCC, SLC7A8, FOSB, COL28A1, GPR55, CHRNA3, PYGM, PDGFA, ZBTB46, PER1, ADGRE2, SOCS3, RBMS2, CYP2E1, KREMEN2, FOS, OLAH, LNP1, TUNAR, IRF2BPL, SNURF, KCND1, GPD1, ADGRG1, KCNE5, BCL2A1, SLC4A3, C2, BDKRB2, ADAM9, TRIB1, CXCR3, NECTIN2, IL33R, RASGEF1B, LRRC17, DNAI1, ZFHX2, SMNDC1, NFILZ, PRR5L, ZNF467, SPAG1, KLF2, COLGALT2, MPZL2, CMC4, MMP14, CCL22, LEF1, FNDC3B, MUC16, WFIKKN1, KRT77, F2RL2, ACSS2, SECTM1, GBP6, GLIS2, SIX3, TAGAP, KLF10, ITM2A, ONECUT1, SPATA16, NLGN2, GRIN3A, HDC, SPATA9, RRAD, GFPT2, TBX19, AZIN2, C1R, DMP1, AMIGO3, SEMG2, EGFL8, BEND6
Column: ppat.1014512.s008.xlsx-Tax1c-mel_vs_Tax1a-external_gene_name

Genes (786): HOXC6, CCDC74A, TMEM64, JMY, PPM1H, ROBO3, ARHGAP33, ANKRD24, MZB1, SLC2A3, KLLN, METRNL, TCHH, XBP1, SH2D3C, RNF223, SARS2, SH3RF3, ABI3, FKBP14, C12orf75, TMEM132A, TNFRSF18, CRYBG1, MPZL3, NRDE2, CACNA2D2, ZDHHC11, SLC35H1, CES2, RAG2, MTHFD2, KIF13A, ASNS, CSF2, PPFIA1, DGKA, CTH, ZNF10, SH3RF2, ANKRD11, GOLGA8O, DGCR6L, D2HGDH, TRIP11, ZNF473, GIPR, NFILZ, ZBTB21, DUSP4, CXorf49B, FOXD1, MYO15B, SOX8, HSPA5, PGM3, ASL, TMEM178B, ATP4A, ICOS, IRF4, ACP5, TINF2, CFTR, CD74, CEACAM1, CSF1, ATP8B3, SIGIRR, IL6R, FOSL1, NKRF, YOD1, SORD, GADD45G, IL13, ALOX5AP, SMAD6, GBP2, TMED7, ABHD14A, ADAMTS17, DIP2C, P2RY10, UHRF1, SEC31B, ZNF234, HCST, CYP2E1, MLC1, RIPOR2, TNN, NXPH4, JAG2, RGS18, ZNF460, MXD1, SLCO2A1, CD1C, JAML, GPIHBP1, TK1, SLC6A12, CUX2, CCR8, SMIM24, SLC25A21, ZFAND3, CD27, ISG20, PROKR1, CCDC85A, ZBTB38, CCND1, MMP23B, REX1BD, PKMYT1, WNT10A, PSMG4, CD177, MYBL2, CDYL2, PCDH12, MYC, SEC24A, SCN4B, CPEB2, SLC2A11, ITGA10, SOX4, PEAR1, HYAL3, IL31RA, SP6, GTF3C5, CEL, MICAL1, MS4A7, ADGRE2, OSBPL3, LCK, CD1A, SCG2, PAQR6, SAMTOR, GPR68, ACAP3, SCARB1, MORF4L2, SPTBN2, P2RY8, MYO1G, CDC45, PER1, WDR27, SH2D1A, SLC27A5, CDCA7, IMPA2, PVRIG, SMN1, CXCL8, ZBTB46, CCDC74B, HELZ2, HDAC7, CD52, GPC2, CDH13, CCDC136, PCED1A, WHRN, FAM8A1, ACBD4, SUMO4, AKR1C3, HSF4, ASIC3, SLC23A3, DNAJC25, F2RL2, ARPC1B, P2RX5, FCGBP, TUNAR, TAL1, ZFHX2, SRMS, RAB1A, PNPLA1, BRICD5, FASLG, NECTIN2, GARRE1, SPP1, TRIB2, STX5, MOB3B, RASAL1, NMT2, RTEL1, TGFB3, CD69, DDAH1, SEC23A, IL36G, APLNR, ADM2, FADS2, CTSG, CFAP157, FBXL16, IFI27L1, CYSTM1, RHPN1, SEC24D, SPN, PRSS53, KRT7, PTX3, CRK, MTG1, CPEB4, NCAM1, KRT1, MT2A, CFH, CD48, HSD3B7, GPA33, UBC, CLK1, DNAJC5G, RGS16, DNAJB9, PLEKHJ1, OTX1, PRR5L, ANTXR2, ACSL1, CCDC24, MYEOV, SEPTIN1, ERO1B, APOD, CCDC194, CCDC116, RHOC, DNAJC9, CCDC106, APOBEC3C, NFATC2, SLC6A8, WDFY2, PARVG, DNAJC3, FXYD6, HHIP, CPEB3, YJEFN3, CDCA3, ADAMTSL2, CAPG, GRK6, ALPK2, DHRS4L2, SELENOM, HERC1, HAGH, ADAM9, BRPF3, TNFRSF9, JAG1, ATP6V1C2, SPRN, RASGRP2, SACK1G, SERTM2, ERVH48-1, COPA, ABHD14B, SLC7A10, DNAJB1, IQGAP2, COL4A2, CKAP4, CACNG8, TMEM39A, EGR3, TNFSF8, NEO1, ESR2, KCNAB3, DEF6, SLC39A7, CPT1B, FOXRED1, FNDC11, DNAI3, NCK2, KRT2, TUBA8, ADHFE1, UPK3BL1, EXOC4, TGM5, BCAT2, BCL2L2, CXCL11, ADAM11, SPATA16, CDS1, PIMREG, POU3F1, CRIP1, TCF7, FERMT2, ANK2, UCN, CCL22, IRAK2, TATDN2, TTLL12, GCNT4, PRADC1, TMCC3, YPEL5, RASA4B, ADAMTSL4, TBC1D10C, SYTL1, DMP1, EPS8L2, TNFSF13B, TAB2, CNOT6L, SNX20, PTGER2, RFXANK, TSPAN18, TRAPPC6A, BRD4, CD40, ITGA4, TRIM65, PTPN18, SLC39A5, SLC49A4, GFPT1, DENND4A, ADGRG1, MYLK2, S1PR1, TRAT1, MPV17L2, AIG1, CCR2, CHDH, EFNA5, TMEM158, RUNX3, GBF1, CORO1A, PNPLA8, CHRNA3, CXCR6, MCC, SH2D2A, HYAL1, LASP1NB, ZFYVE9, ARRB2, MGAT5, ZNF575, BMP4, OLAH, SSH3, DDN, FBLN5, RANGRF, SLA2, SMAD3, CD244, MGLL, NKX2-2, FOS, TENT5C, CENPX, CYP27A1, BHLHE41, PI16, MYO15A, RASD2, APOBR, B3GNT8, PLCB2, NPIPA3, BDKRB2, GPR3, LFNG, WDR47, IL3, SULT1A1, ITGAE, DNAH17, CHAC1, CAB39L, EPHX4, ETHE1, CD84, AQP3, CD226, ZNF226, TTC16, CDH4, EVPL, LTB, ICAM1, CEBPB, GPR155, GAL3ST4, AVPR2, ARL8A, IGFLR1, ENTHD1, HOXB9, TOR4A, KHK, RUNDC3A, FAM151A, MICALL2, NTRK1, MAFF, VLDLR, CCDC17, SLC25A45, ACSS1, GPCPD1, VSX2, CNR2, MME, ATP1A3, CXXC4, SMPD1, OTOF, TRAF1, KRT3, EMID1, MAMDC4, SLC29A2, RAB37, NRN1L, MND1, TLL1, MXD3, EPHA2, GRIK5, CDC20B, CHST2, SIRPB1, LRP1, SYT6, FKBP11, DPM3, TMEM263, TNFRSF10B, PGLYRP4, IL2RG, CPXM1, CPNE7, INPP4B, CSF2RB, RFPL2, BAG3, HDC, CALU, FLCN, PEX5, SLC38A5, CPNE4, TMOD4, HPCAL4, PRDM8, CHIC1, ADGRG3, PAQR4, SGK1, NEUROG2, LAT, TSPOAP1, TMSB4X, ZFAND5, SIX3, ITM2C, DOCK4, PIK3C3, NCKAP1, COMMD4, TRAF3IP2, ZNF629, AR, LEF1, DNAJA4, SGK3, LCN6, PPT2, MYB, TOGARAM1, DCTN4, SLC7A11, TMEM198, MATK, STAT4, ADGRA2, MAP4K3, GAGE2A, COL16A1, KIFC1, GLYCTK, CD2, PTRH1, TENM1, TOX, LMO2, CYP4B1, TSPAN4, RCBTB2, EEPD1, IGF2, BMP2K, FAT2, SERPINE2, CRMP1, LHX2, IL33R, KRT77, KDM7A, GNB3, GPR55, DDIT3, FRS2, SARDH, H3C6, RAB44, SOCS3, TGFA, TINCR, S100A9, WDR45B, ACY1, NDST3, ZNF235, SLC4A3, MARCKS, KIAA1217, FAM117A, XRCC1, DEDD2, EBI3, SLC22A1, DNAJC4, VAV3, SLC14A1, FLACC1, RBPMS2, ATP9A, CHI3L1, MAP3K2, CHPF2, ATP1B2, CMC4, HCN4, GOLGB1, TMEM200A, ELMO3, LIME1, SMPD3, TSPAN11, GNL3, CTSK, MUC20, SYTL3, ENG, INSRR, ETS1, FLI1, RPAP3, BRAF, DCP1A, HEYL, DOK7, ABTB2, MATCAP2, GPR174, MAP4K1, ARHGEF6, AMIGO3, LYZL4, CFL2, PHF7, PPOX, FAM13A, NPFF, FNDC3A, SCN9A, SPTY2D1, CBFA2T3, SLC27A2, GZMA, ITGAL, APOBEC3B, TSPAN7, GABARAPL1, TVP23B, DBH, FXYD2, ADM5, DNAJB4, GRIN3A, NKX2-5, LGALS9, ARL4C, RGPD8, AFF3, CERKL, SHOX2, S100A1, MFGE8, ISM1, GPR35, ZBTB9, GADD45B, LYL1, EFEMP2, MMP9, TAX1BP3, MUC7, NRROS, SFMBT2, APOL1, SH3GLB2, STARD5, RHOV, ERN1, TPPP, RAB4B, SEMA4D, NEURL2, IDH2, GFRA1, DCDC2C, HOXB13, SIAH2, CYTH4, GLIS2, CCDC141, NRM, CCDC183, ROR2, KIFC3, ZFAND2A, ADAM33, FZD7, SNTB1, SKIL, ZNF532, UBASH3A, LIF, SLC6A19, FNDC3B, B3GALT5, BOD1L1, NPM2, SAMD10, AKR7A2, RASA4, CCR4, WT1, ALDH1A2, LRP12, APBA1, SELPLG, GDF11, CLDN15, ACKR3, TRIB1, IZUMO4, GSAP, MOSPD3, MDK, MPZL2, RPS10-NUDT3, EVL, HEG1, GOLGA8M, ACRBP, ATP2A3, CXCL2, PEX5L, HBEGF, MKRN2OS, NUDT8, NBEAL2, SPRY1, PKHD1L1, CASP8AP2, ENTPD2, TWF1, VCL, DHODH, XIRP1, SLAMF7, ABCA7, PGAP2, TRAF3IP3, RHOXF1, C21orf58, SMIM5, CELF2, PDE4A, EIF5, CREBBP, CSRNP1, CNKSR2, SCART1, SAMD8, LRFN4, DYSF, CREB3L3, THAP2, GEM, SLAMF6, GBP6, ASB9, PTCHD4, ARSD, DSCAML1, PC, ARHGDIB, GPD1, NHLH1, SELENOK, UPP1, CD1E, RAB30, PTPN7, LAPTM5, CLCF1, IL16, LRIG1, ADD3, CIMIP2B, GNG12, ADAMTS10, RDH5, RAB39B, KCTD19, DOK2, APOBEC3D, DNPH1, PRR22, CLIC2, ZNF80, GDF10, GHDC, PTPN3, TES, DRP2, RRM2, PRR9, ITM2A, FOSB, IKZF2, S100A4, FHIP1A, NDE1, ETV5, CPB2, KCNA6, SAP25, RAPGEF2, PIK3R6, HHEX, HSPA13, CCR5, SH3TC1
Column: ppat.1014512.s008.xlsx-Tax1c-aus_vs_Tax1a-gene_ID

Genes (833): CDS1, SP6, EVPLL, ZNF10, NRN1L, AMIGO3, CXXC4, TRIP11, VAV3, GBP2, MUC20, DNPH1, ARHGDIB, SYNGR3, ANKRD24, ERO1B, FKBP11, TOX, TSPAN4, ADHFE1, KCNA6, GHDC, MARCKS, NCKAP1, PRR22, CLDN15, RDH5, BMP2K, NRM, LIME1, RGPD8, CLCF1, TNFSF8, NXPH4, FAM13A, CD69, SARS2, ICOS, KCTD19, RFXANK, CENPX, CSRNP1, S100A1, RAPGEF2, TRAF1, STX5, SLC27A3, ENTHD1, CHIC1, RNF223, ISG20, VLDLR, TNF, AFF3, ITM2A, DNAJB9, LHX2, EIF5, MYC, SULT1A1, TUNAR, SYTL3, NPIPA3, IFI27L1, CD48, DENND4A, WDFY2, FAT2, DNAJC5G, AKR7A2, IQGAP2, PGM3, SEC31B, GBP6, B3GALT5, ROR2, DNAI3, CPT1B, PRR4, CAPG, MMP23B, CASP8AP2, GLYCTK, TRAF3IP2, MXD3, SAPCD1, GAL3ST4, CXCL8, TOR4A, PEX5, GOLGA8M, DNAH17, JMY, DHRS4L2, P2RY10, DEDD2, DDAH2, FNDC3B, IL33R, CXCL2, CFL2, NCAM1, GDF10, SLC29A2, MAP3K2, COPA, GEM, LENG8, MAP4K1, BRPF3, PIM2, CREB3L3, PSMB8, ITGAE, ZNF532, ROBO3, UBC, P2RX5, INSRR, KRT1, FERMT2, TRAT1, ERVH48-1, ZNF473, PTX3, ZFHX2, NKX2-5, SPP1, CPNE4, NDST3, FADS2, ACP5, ZNF460, ACRBP, GFPT1, TOGARAM1, CMC4, SH2D1A, ZNF235, EXOC4, ATP8B3, TNFRSF10B, ITGA4, HSPA13, FRS2, MTG1, SSH3, SLC35H1, TK1, C21orf58, WDR47, RASGRP2, RHOC, SKIL, NPM2, SCN4B, TENM1, JAG1, ARHGEF6, YJEFN3, GFRA1, CELF2, DNAJB4, CD1C, AQP3, PSMB9, GTF3C5, ACBD4, RFPL2, GPR68, ARL4C, ICAM1, EFNA5, MTMR9, SEMA4D, RAB4B, MKRN2OS, SPTY2D1, IL16, YPEL5, KCNAB3, SH3RF2, BMP4, KRT7, ADAMTSL4, CORO1A, GABARAPL1, CRK, GLIS2, SIGIRR, SPRN, GPCPD1, APOBEC3D, CRMP1, BRICD5, ETHE1, CPEB4, APOD, CDC20B, EBI3, CACNA2D2, ARSD, APOL1, PTGER2, CPEB2, PEX5L, ATP4A, EPHB6, NEUROG2, DMP1, PRSS53, F2RL2, CYP27A1, SMIM24, SRMS, PDE4A, DCTN4, SEPTIN1, DGCR6L, TENT5C, APBA1, CCDC136, DYSF, SOX4, SMPD3, SLA2, CCDC17, RCBTB2, FNDC3A, HSPA5, GNB3, EEPD1, SYTL1, MYBL2, SPN, RPAP3, LTB4R2, SMIM5, MPZL2, TMSB4X, IRF4, RHPN1, GPA33, ZBTB9, DDIT3, STAT4, TMEM158, ABHD16A, GAGE2A, CXCR6, CCDC194, HHIP, CD84, ADGRG3, SLC6A19, NCR3, CHI3L1, KRT77, WNT10A, NCK2, CD52, PTPN7, ETV5, GADD45G, MSH5, CES2, CD27, LRP1, ADAM33, PARVG, ADAMTS17, CDCA3, RANGRF, B3GNT8, DGKA, ZBTB46, SAMTOR, GAA, PCDH12, PPFIA1, ABHD14B, LAT, TMCC3, FOSL1, WHRN, SLC49A4, CCDC183, ABHD14A, CHDH, COMMD4, MOB3B, SH3GLB2, ACSS1, PKHD1L1, UPK3BL1, KRT3, TMEM263, PRADC1, TAL1, HBEGF, GPR55, MYLK2, OTX1, RAB37, CKAP4, RAB1A, TNFRSF18, MPV17L2, LIF, FOSB, SLC25A45, H3C6, RAB30, EPHX4, ATP9A, DHRS1, RRM2, KIF13A, RGS16, GRIN3A, CLK1, RTEL1, CDC45, CSF2, CCDC141, MICALL2, ATP1B2, SHOX2, TMOD4, CPEB3, DNAJC9, CCR5, SLC39A7, MORF4L2, CNKSR2, CISD3, FAM117A, FASLG, HOXC6, NUDT8, TBC1D10C, ADGRE2, TRAF3IP3, ABI3, RASAL1, HOXB9, CDCA7, ALPK2, LTB4R, SMAD3, IL13, KDM7A, DUSP4, LFNG, SUMO4, GIPR, UPP1, CCDC116, ESR2, PGAP2, MATK, OLAH, IMPA2, TNFSF13B, SLC7A11, DIP2C, MDK, HEYL, GOLGB1, HCST, ZNF575, FZD7, HERC1, CPNE7, TMEM178B, DOK7, PIK3C3, ADGRA2, P2RY8, E2F2, CDYL2, ASB9, NFILZ, RAB44, ZFYVE9, REX1BD, ELMO3, DNAJC4, TMEM200A, TSPAN7, RHOXF1, MYO1G, PSMG4, LTB, ABCA7, AVPR2, RASD2, TNN, ADAMTS10, SEC24D, SH3RF3, BRME1, TMEM64, FAM151A, SLC37A4, ANK2, ITGA10, CNR2, CRYBG1, SLC27A2, GOLGA8O, HDC, TGFB3, TSPAN11, CFAP157, PIK3R6, PROKR1, CACNG8, ISM1, CD226, ADM5, APOBR, CD74, TNFRSF9, CYSTM1, RAB39B, MTHFD2, CREBBP, TMED7, SESN2, XBP1, NHLH1, PPM1H, SERTM2, SYT6, GPR3, TCHH, LRP12, CFTR, PRR9, CD2, FOS, NEURL2, GPR174, PTPN18, HOXB13, FCGBP, S100A9, ASNS, OTOF, SLC7A10, SH2D2A, APOBEC3C, NTRK1, SOX8, GSAP, KCND1, ATP2A3, VSX2, KHK, ZBTB38, SMAD6, MAMDC4, METRNL, CRIP1, ALDH1A2, HLA-DMB, SH3TC1, SEC23A, SCG2, DNAJB1, LGALS9, PC, TWF1, HYAL3, CDH4, CFH, FOXRED1, MATCAP2, GARRE1, IKZF2, FOXD1, KLLN, MND1, NKRF, DPM3, PLCB2, RASA4, MGLL, MICAL1, KRT2, GPC2, TVP23B, NPFF, EFEMP2, EGR3, WDR45B, DNAJA4, TCF19, CYTH4, HELZ2, EPHA2, MXD1, JAG2, KIFC3, CD1A, GRIK5, CAB39L, TRIB2, S1PR1, LYL1, SORD, FBXL16, MCC, SAMD10, YOD1, SMN1, SARDH, SPATA16, UBASH3A, CEL, ARPC1B, ERN1, SCART1, ASIC3, MLC1, HHEX, SNX20, GNL3, APOBEC3B, CYP4B1, PCED1A, MYEOV, IDH2, LASP1NB, FLCN, ARRB2, CNOT6L, XIRP1, SLC27A5, TPPP, ASB2, IGFLR1, SLC25A21, DDX39B, D2HGDH, NKX2-2, LMO2, MMP9, UCN, TSPAN18, TAX1BP3, MYO15B, TTC24, GNG12, SELENOM, MUC7, WT1, CCDC24, BDKRB2, JAML, SLCO2A1, DDN, EVPL, MS4A7, LCK, POU3F1, SPTBN2, FLACC1, ZFAND5, ADD3, RUNX3, CPXM1, TGFA, CXorf49B, SIX3, PIMREG, ANTXR2, ACSL1, BRD4, IGF2, SPRY1, CSF2RB, AR, LCN6, PI16, BCL2L2, GPIHBP1, CYP2D6, DNAJC25, BRAF, KIAA1217, TLL1, TMEM132A, SLC6A8, CCDC74B, SELENOK, CUX2, SMPD1, IQGAP3, ATP6V1C2, CCDC85A, PRDM8, ETS1, TGM5, NBEAL2, TES, CALU, ZNF234, SH2D3C, IL6R, RPP21, ENG, GADD45B, RBPMS2, SLC14A1, PGLYRP4, SLC6A12, FXYD6, CCR2, FHIP1A, SFMBT2, MAP4K3, FKBP14, GPR35, XRCC1, COL16A1, DRP2, CEBPB, ENTPD2, SIAH2, IL36G, ZFAND3, DNAJC3, LRFN4, CHAC1, CTH, DDAH1, RASA4B, MME, HSD3B7, UHRF1, GDF11, HPCAL4, FBLN5, SOCS3, ADAM11, SGK3, HDAC7, BAG3, SLC22A1, APLNR, LYZL4, SLC38A5, DBH, MYO15A, PLEKHJ1, SNTB1, CIMIP2B, DCDC2C, ABTB2, HCN4, PNPLA8, POLR2J3, SLC2A11, ASL, ACKR3, ZNF280B, DHODH, C12orf75, RHOV, ZBTB21, ZNF629, ARL8A, FXYD2, GBF1, PEAR1, NEO1, CTSG, GPSM3, GSDMD, PPT2, TINF2, SLC23A3, SERPINE2, IL31RA, CTTN, ARHGAP33, CEACAM1, TUBA8, NDE1, RUNDC3A, IRAK2, DOCK4, SAMD8, PRR5L, ACY1, TTC16, IL3, DSCAML1, MAFF, PVRIG, CHST2, CTSK, CCND1, TRAPPC6A, PTPN3, CSF1, MGAT5, DEF6, TRIB1, MOSPD3, NFATC2, SLAMF7, FNDC11, GRK6, ADGRG1, ACAP3, SIRPB1, CD1E, NMT2, TATDN2, S100A4, RPS10-NUDT3, SCN9A, SCARB1, SLC4A3, LEF1, TAB2, TMEM198, ITGAL, AKR1C3, PPOX, BCAT2, TSPOAP1, GZMA, CD244, CCR8, MARCHF8, TRIM65, BTBD7, TMEM39A, GPR155, MPZL3, HYAL1, RIPOR2, PAQR6, FAM8A1, HSPA1A, AIG1, TCF7, SLC39A5, SLAMF6, NRDE2, OSBPL3, GCNT4, SAP25, ATP1A3, ALOX5AP, CDH13, LAIR1, TINCR, CD40, CHPF2, ADM2, LAPTM5, ADAM9, PER1, VCL, PTRH1, THAP2, SLC2A3, EPS8L2, COL4A2, KIFC1, CCL22, RAG2, QTGAL, ITM2C, HAGH, SEC24A, MZB1, MYB, NRROS, EMID1, ZNF226, CPB2, CHORDC1, HEG1, CLIC2, GPD1, EVL, STARD5, BOD1L1, BHLHE41, CCDC74A, PKMYT1, NECTIN2, MBOAT7, IZUMO4, CD177, LRIG1, DCP1A, FLI1, TTLL12, MFGE8, CXCL11, ZNF80, PHF7, CYP2E1, IL2RG, IL27RA, ZFAND2A, DOK2, CBFA2T3, CHRNA3, CCDC106, ZDHHC11, WDR27, MT2A, HSF4, SACK1G, ANKRD11, SGK1, PAQR4, RGS18, SELPLG, CERKL, PTCHD4, INPP4B, CCR4, PNPLA1, ADAMTSL2
Column: ppat.1014512.s008.xlsx-Tax1c-aus_vs_Tax1a-external_gene_name

Genes (334): TENM1, HEY1, KREMEN2, PALM2AKAP2, ADAMTS10, CST7, LEF1, CPXM1, CCR5, CX3CL1, ANK2, CPLX1, AFF3, CXorf49B, MMP9, SULT1A1, PLCL1, CD244, SH3TC1, NR2F1, CPEB2, SYT3, SARDH, LY9, TSPAN4, ABCG2, SOCS3, SCN9A, ABCA7, ERVH48-1, DNAJB4, CIMIP2B, MAPK8IP1, SVOPL, BTNL9, RASD2, PLEKHJ1, OVGP1, PLEK, ADGRE2, WHR1, TESMIN, ADAM11, CD84, UPK3BL1, ARC, FAM227A, ZNF697, ADAM33, PAOX, CCDC194, RCBTB2, LRATD2, MCAM, CLCF1, ANKRD24, PRDM8, FAM13A, ADAMTS17, ADAM9, DEDD2, DNAI4, FAT2, MT1G, JAML, MXD3, MAL, CNKSR2, BLVRB, MTG1, PDE4B, RDH5, METRNL, IL17REL, CSRNP1, TTC16, HCAR1, LYZL4, IKZF2, SPN, SPATA32, AKR7A2, GIPR, CSNK1D, SYTL1, KCNH1, GNG12, BAG3, PRR9, APBA1, IL4I1, PAQR4, SLC1A2, CCR4, SLAMF6, GADD45B, ADD3, SH3GLB2, CD55, LIME1, CSF2, VSX2, ATP8B3, CXCL11, ZBTB16, CBFA2T3, TGFA, PTRH1, SLC2A11, MAFF, TRAF3IP3, HHEX, WDR45B, MPZL2, FJX1, FOXH1, GPR19, SLC6A19, CCDC17, RHOXF1, HELZ2, ADAMTSL2, CPNE4, ALDH1A2, PVRIG, JDP2, RAB44, IL3, D2HGDH, CYP2E1, FA2H, PI16, RRAD, MPZL3, PLCH1, TRAF3IP2, CCDC159, CCDC116, TMEM217, ZFAND2A, VEGFA, SLC67A1, PKHD1L1, EGR3, OTX1, EEPD1, TPTEP2-CSNK1E, TMEM91, CCDC183, CORT, TAGAP, TMEM225B, B3GNT8, GOLGA8O, PAQR6, RFTN2, KCNA6, LAT2, THY1, CLK1, FCGBP, TMEM141, ACSBG1, RFPL2, FXYD6, SHROOM3, ASL, ESR2, CD27, IL13, MICAL1, DSCAML1, MAMDC4, ACKR3, MYO1G, PRR22, CHAC1, CUX2, PTGER2, SLC35F3, GSTZ1, SPSB2, PDGFC, DBH, C11orf21, KRTAP5-11, WNT10B, ZNF888, CRMP1, GPR183, MZB1, SERTM2, CLK2, RASA4B, HERC1, ZNF473, TREX1, GZMA, SGK1, APOBEC3B, CEL, ATP2A3, ZSWIM6, CXXC4, YPEL1, CDH4, ACRBP, C21orf58, RAG2, ZFP69, CCL22, SYTL3, TRAPPC6A, PLAUR, GLYCTK, ENG, RNF223, KLLN, SELENOM, P2RX5, PGLYRP4, DNPH1, TSPOAP1, RAB37, IGF2, UBC, TNFRSF1B, RASGRP2, PCDH12, FOS, ARL4C, IL2RA, ANKRD37, CRTAM, P2RY10, GNB1L, FLACC1, ENTPD2, ZNF10, UNC5B, LCN12, ABI3, PLCH2, LAT, POU2F2, MPZ, MATCAP2, SIK1, SLC14A1, IL9R, FOSL2, RASA4, CD74, TTC9B, GPR68, CCDC141, CCR2, CFTR, OTOF, SPP1, KCNE5, TUNAR, NFILZ, SUSD4, ADGRA2, DRC8, ADGRL3, FOSB, SLC7A10, FOSL1, RGS18, TRIB2, MYEOV, CYTH4, HMOX1, CYP27A1, KRT77, SFXN2, DGCR6L, IL16, EGFL7, ZGLP1, CDYL2, RBPMS2, PGAP2, REX1BD, HOXB9, ACBD7, DYSF, TAX1BP3, NHLH1, GPA33, FERMT2, SRMS, MSX1, KCNAB3, NRM, LMO2, KIFC3, POU3F1, BCL2L2, CNKSR1, CNR2, ABHD14B, KRT1, DNAJB9, HEPHL1, TLE3, IL7R, APOL1, C20orf204, LDHD, C12orf75, ZNF575, NFAM1, BAHCC1, PIGA, PDGFA, MYB, RETN, PEAR1, SLC35H1, ABTB2, SCN4B, LYL1, SLC2A3, MLC1, ASIC3, SPTBN2, DMP1, AVPR2, LTB, MYO15B, GDF11
Column: ppat.1014512.s008.xlsx-Tax1c-mel_vs_Tax1c-aus-gene_ID

Genes (356): FAM13A, P2RX5, PEAR1, PLEKHJ1, SLC35F3, MICAL1, CST7, NCR3, ARC, DBH, MXD3, CCDC194, KIFC3, NFAM1, PVRIG, ADAM11, ZFAND2A, MAPK8IP1, APBA1, ASIC3, ZNF575, MPZL2, SPP1, AVPR2, DNAI4, IL2RA, SLC7A10, PIGA, RAB37, MAL, C20orf204, SIK1, MTG1, SELENOM, IKZF2, ACSBG1, OTOF, PRR9, PAQR6, SPATA32, ADAMTSL2, SVOPL, GNB1L, OGN, DNAJB4, MAFF, CBFA2T3, FA2H, CCDC159, SYTL3, SLC1A2, LY9, ADGRE2, DGCR6L, SARDH, PLEK, SPSB2, CPLX1, IL3, RDH5, SYT3, CD27, LTB, RBPMS2, PI16, SUSD4, TSPOAP1, GSTZ1, BTBD7, IL7R, SLAMF6, LDHD, CRTAM, ACKR3, CYTH4, TUNAR, CSRNP1, LYZL4, MMP9, IGF2, D2HGDH, HMOX1, KREMEN2, TLE3, CYP27A1, SLC35H1, CCDC116, ZBTB16, MPZL3, MICA, KRT77, HELZ2, FCGBP, ERVH48-1, CD84, HEPHL1, ANK2, CEL, KCNE5, DRC8, TGFA, ADAM9, REX1BD, RASA4, MLC1, MT1G, ANKRD37, RETN, CUX2, GPR68, LEF1, TAX1BP3, PARN, PGAP2, ADGRL3, SESN2, C11orf21, MZB1, PGLYRP4, HERC1, ANKRD24, DMP1, ATP2A3, APOL1, MYO1G, TRAF3IP2, ESR2, GPR183, C21orf58, SERTM2, MPZ, SOCS3, GPSM3, LRATD2, TAGAP, POU3F1, VEGFA, ABHD14B, IL16, ADAM33, PDGFC, SGK1, GPR19, OVGP1, RASD2, SCN9A, KCNA6, AFF3, B3GNT8, AKR7A2, DYSF, ENTPD2, LAT, ZGLP1, SLC37A4, ZFP69, GPA33, FAT2, CYP2E1, CPNE4, ALDH1A2, SH3GLB2, YPEL1, FAHD2A, ABCA7, GDF11, PKHD1L1, JDP2, DNAJB9, THY1, SLC27A3, CNKSR2, CD55, AGPAT1, VSX2, DSCAML1, KCNAB3, DNPH1, GOLGA8O, CDH4, FLACC1, FOSL1, CNR2, FOS, TRAF3IP3, CD74, ABTB2, CX3CL1, EEPD1, SLC6A19, GADD45B, RAB44, HHEX, ATP8B3, RPS9, ZNF724, TSPAN4, WNT10B, CPEB2, SCN4B, TMEM225B, CCR2, EGR3, PRR22, POLR2J3, PCDH12, TRIB2, CORT, CDYL2, C1RL, SLC67A1, MUC16, WHR1, RFPL2, ABI3, C12orf75, GIPR, IL4I1, SLC2A11, ADAMTS10, BLVRB, SHROOM3, CLK2, UBC, ZNF10, CCDC141, MATCAP2, TTC16, IL17REL, SULT1A1, KRTAP5-11, ACBD7, RGS18, TMEM141, POU2F2, IL9R, TREX1, TESMIN, EGFL7, ADAMTS17, GZMA, BCL2L2, CYP2D6, ARL4C, HLA-A, SH3TC1, WDR45B, ASL, NFILZ, ADD3, PDE4B, HOXB9, BTNL9, CSF2, SRMS, ADGRA2, FXYD6, CRMP1, RASGRP2, PAQR4, UNC5B, CD244, CLCF1, BAG3, SLC2A3, KLLN, MCAM, LCN12, SLC14A1, KRT1, ZNF697, RPP21, MAMDC4, HEY1, CFTR, RASA4B, FOXH1, ENTREP3, FJX1, RCBTB2, ACRBP, TNFRSF1B, ABCG2, FOSB, CCDC17, LTB4R2, LAT2, CCDC183, ZNF888, HSPA1A, PALM2AKAP2, PRDM8, P2RY10, IL13, FAM227A, DEDD2, PLCH2, CCR4, CXorf49B, RHOXF1, CNKSR1, MSX1, APOBEC3B, JAML, PTGER2, LYL1, RRAD, PLAUR, PLCH1, HCAR1, UPK3BL1, TMEM217, ZNF473, CSNK1D, LMO2, OTX1, TMEM91, PDGFA, METRNL, CXCL11, PTRH1, BAHCC1, RNF223, KCNH1, CCR5, TTC9B, RAG2, LIME1, SFXN2, CPXM1, ENG, RFTN2, CIMIP2B, SPTBN2, GLYCTK, TPTEP2-CSNK1E, MYO15B, NRM, PLCL1, FERMT2, NHLH1, PAOX, GNG12, ZSWIM6, CXXC4, TENM1, SPN, NR2F1, MYEOV, TRAPPC6A, CCL22, SYTL1, CHAC1, FOSL2, CLK1, MYB
Column: ppat.1014512.s008.xlsx-Tax1c-mel_vs_Tax1c-aus-external_gene_name

Genes (33): PDE4B, CD44, PIK3R5, IL7R, ZBTB10, SOCS3, NAMPT, GBP2, CSF2, NCOA7, ECE1, TNFRSF9, DNAJB5, ABTB2, TNFAIP3, TRAF1, IL36G, CLEC2D, KLF6, SERPINB2, NR4A3, ISG20, IRAK2, SRGN, TMEM106A, CSF1, HELZ2, STAT4, IRF1, NFKBIE, RNF207, CSRNP1, IL32
Column: ppat.1014512.s008.xlsx-Tax1b_vs_Tax1a_NFkB_targets-gene_ID

Genes (35): ECE1, IL36G, TRAF1, STAT4, CSF2, CD44, NR4A3, IRF1, RNF207, CSRNP1, IL7R, TNFRSF9, HELZ2, PDE4B, TAPBP, TMEM106A, GBP2, ZBTB10, IRAK2, SOCS3, NAMPT, CSF1, IL32, TNFAIP3, NCOA7, ISG20, PIK3R5, LTB, CLEC2D, DNAJB5, SERPINB2, KLF6, SRGN, NFKBIE, ABTB2
Column: ppat.1014512.s008.xlsx-Tax1b_vs_Tax1a_NFkB_targets-external_gene_name

Genes (20): C3, CXCL8, MARCKS, MMP14, ZBTB46, SOCS3, TNFRSF9, PDE4B, PTX3, FNDC3B, CSF1, RRAD, BCL2A1, IL10RA, IL36G, IRAK2, MMP9, NECTIN2, CXCL2, STAT4
Column: ppat.1014512.s008.xlsx-Tax1c-mel_vs_Tax1a_NFkB_targets-gene_ID

Genes (22): IL10RA, RRAD, ZBTB46, NECTIN2, FNDC3B, PTX3, CXCL2, TNFRSF9, STAT4, C3, PDE4B, MMP14, MARCKS, IRAK2, IER3, BCL2A1, IL36G, SYNGR3, SOCS3, CSF1, MMP9, CXCL8
Column: ppat.1014512.s008.xlsx-Tax1c-mel_vs_Tax1a_NFkB_targets-external_gene_name

Genes (37): MMP9, SOCS3, ICAM1, CSF1, GSAP, TRAF1, CXCL11, ABTB2, IL36G, EBI3, ISG20, MARCKS, CD69, HELZ2, STARD5, LTB, FNDC3B, PNPLA1, CSF2, MAFF, NECTIN2, IRAK2, CD48, GBP2, SLAMF7, CXCL2, CD40, PTX3, CXCL8, LIF, TNFRSF9, CHST2, ETS1, ZBTB46, STAT4, LRP12, CSRNP1
Column: ppat.1014512.s008.xlsx-Tax1c-aus_vs_Tax1a_NFkB_targets-gene_ID

Genes (39): CXCL2, TNFRSF9, LRP12, MARCKS, PNPLA1, CD48, MAFF, NECTIN2, CSF2, CXCL11, ZBTB46, LTB, SYNGR3, MMP9, FNDC3B, ICAM1, STAT4, CHST2, TNF, CXCL8, SLAMF7, TRAF1, ETS1, LIF, GBP2, CD40, CSRNP1, ISG20, HELZ2, EBI3, IL36G, CD69, SOCS3, STARD5, IRAK2, GSAP, PTX3, ABTB2, CSF1
Column: ppat.1014512.s008.xlsx-Tax1c-aus_vs_Tax1a_NFkB_targets-external_gene_name

Genes (18): MMP9, ZNF697, TMEM217, CXCL11, LTB, CSF2, PDE4B, RRAD, HELZ2, IL7R, PLAUR, SLC1A2, SOCS3, IL4I1, POU2F2, MAFF, CSRNP1, ABTB2
Column: ppat.1014512.s008.xlsx-Tax1c-mel_vs_Tax1c-aus_NFkB-gene_ID; ppat.1014512.s008.xlsx-Tax1c-mel_vs_Tax1c-aus_NFkB-external_gene_name

Genes (67): EPHA10, FLT1, TXK, NTRK2, SRC, NTRK1, LYN, MERTK, EPHB1, ABL1, MAP2K3, FGFR2, ERBB3, PDGFRB, ROR1, EPHA7, MAP2K1, FGFR1, TYRO3, MET, ALK, FLT4, PTK2, SRMS, EPHA2, PTK6, MAP2K2, MAP2K4, EPHA4, JAK3, JAK2, FGR, CSK, ERBB2, FGFR3, YES1, RET, PTK2B, RYK, LTK, AXL, FRK, KDR, ZAP70, EPHB2, BMX, FES, BTK, FER, BLK, FGFR4, MST1R, GSK3B, TEC, KIT, IGF1R, MAP3K6, NTRK3, ABL2, EPHA5, MAP2K7, FLT3, MAP3K5, CSF1R, SYK, ITK, MAP2K6
Column: ppat.1014512.s009.xlsx-Tax1c-aus_vs_Tax1a-Kinase_Name

Genes (44): MAP2K1, BTK, EPHB1, JAK2, FLT3, MAP2K2, FGR, BMX, MAP2K7, FER, PDGFRA, FCGR3A, ROR1, CHEK1, EPHA4, MAP3K5, TYK2, ROS1, MAP2K6, FGFR2, EGFR, AXL, NTRK1, EPHA5, FGFR3, EPHB2, GSK3B, KIT, MST1R, FYN, NTRK2, FLT1, LTK, KDR, ITK, MERTK, EPHA10, NTRK3, MAP2K3, RET, MAP3K6, MAP2K4, JAK3, EPHA2
Column: ppat.1014512.s009.xlsx-Tax1b_vs_Tax1a-Kinase_Name

Genes (30): CSF1R, SRMS, ERBB2, TEC, ABL1, CSK, MET, RYK, TXK, PTK2B, BLK, PTK6, IGF1R, FGFR1, ABL2, FGFR4, LYN, YES1, FES, PTK2, FLT4, SRC, EPHA7, SYK, ALK, PDGFRB, ZAP70, TYRO3, FRK, ERBB3
Column: ppat.1014512.s009.xlsx-Tax1c-aus_specific_vs_Tax1b-Kinase_Name

Genes (7): TYK2, FCGR3A, PDGFRA, CHEK1, EGFR, ROS1, FYN
Column: ppat.1014512.s009.xlsx-Tax1b_specific_vs_Tax1c-aus-Kinase_Name

Paper: PMC13537692 (part 2 of 2)
